Source: Rummagene, which extracts columns of genes from supplementary tables. Genes are given as human symbols even where the study used another organism, and not in the table's order.

Genes (74): AADAT AASDHPPT ACAA1 ACAA2 ACOT1 ACOT2 ACOT4 ACOT6 ACOT7 ACOT8 ACOX1 ACOX2 ACOX3 AGXT AICDA ALDH1A3 ALDH1B1 ALDH2 ALDH3A1 ALDH3A2 ALDH3B1 ALDH3B2 ALDH7A1 ALDH9A1 AMACR AOX1 APOBEC4 BAAT BTD CBS CDA CES1 CES2 CES5A COMT DCK DDC ECHS1 EHHADH ESA4 ESB3 ESD GLUL HADH HADHA HADHB HLCS HSD17B10 HSD17B4 KYAT1 LIPA NT5C NT5C1A NT5C1B NT5C2 NT5C3A NT5E NT5M PLD1 PLD2 PSPH SARS2 SDS SHMT1 SHMT2 SLC27A2 SPTLC1 SPTLC2 SULT1A1 SULT1A2 SULT1A3 SULT1A4 TH TYR
Column: mmc1.docx-3-Gene_symbol
Caption: Supplementary data 1

Genes (91): ABAT ABCD3 ACAT1 ACTB ALDH2 AMBP ANPEP APCS APOA1 APOA4 APOB APOL1 APOM ASS1 ATRN BCHE BLMH C9 CARD9 CAT CFAP54 CPS1 CRP F9 FCN2 FGA FGB FGG FGL1 FTH1 FTL GANAB GAPDH GC GLUD1 GPLD1 GSN H2AC14 HBA2 HBB HMCN1 HP HRG HSPA5 IGFALS INHBE INPP5D ITIH1 ITIH2 ITIH3 LBP LGALS3BP LRP1 MAP6 MBL2 MRPL46 NUP133 ORM1 ORM2 P4HB PDCD6 PF4 PIGR PLG PRDX1 PSMA1 PSMA2 PSMA3 PSMA4 PSMA5 PSMA7 PSMB2 PSMB3 PSMB9 PZP S100A8 SAA1 SAA2 SDCBP SDHA SERPINC1 SERPING1 SPP2 SUMO4 TF TNC TTN TTR TUBA1B VWF ZGRF1
Column: mmc1.docx-4-Gene_name
Caption: Supplementary data 1

Paper: PMC9263672
